Source: Rummagene, which extracts columns of genes from supplementary tables. Genes are given as human symbols even where the study used another organism, and not in the table's order.

Genes (24): AR, ATRX, BRCA1, BRCA2, CCND2, CDC25C, E2F3, ERBB4, FGFR3, GATA1, IFNGR1, KIT, LMO1, MLH1, MYB, MYCN, NPM1, PML, PTK7, PTPRG, RAD54L, TP53, WEE1, WT1
Column: oncotarget-07-42837.nxml--Brainstem
Caption: or the frontal portion (eight species) of the metastatic SP tumor (fold change > **1**)  Genes exhibit significant differential expression (ANOVA analysis) between the primary brainstem tumor and separate portions of the SP metastatic tumor, as well as between the major portions of the SP tumor (ventricular portion versus frontal lobe portion)GeneCCND2FGFR3MLH1ERBB4ARTP53PTPRGPMLNPM1BRCA1PTK7KITMYCNLMO1E2F3BRCA2GATA1RAD54LCDC25CMYBWT1WEE1Brainstem vs. Right Frontal Lobe (SP)IFNGR1Ventricular Portion (SP) vs. Right Frontal Lobe (SP)RAD54

Paper: PMC5173175
